Paper: PMC9912572 (part 2 of 4)
Gene lists read by software from the paper's tables and supplementary files (Rummagene). Names were converted to human gene symbols, whatever the organism studied; row order is not kept.

Column: 12885_2022_10491_MOESM3_ESM.xlsx-KICH-id
Caption: low expression subgroups, respectively. Differential expression analysis was performed using the “limma” R package [**2**]  Additional file 3: Supplementary Table 2. The DEGs in each cancer type
Genes (2068): A4GALT, AARSD1, AASDH, AATF, ABCA8, ABHD15, ABHD16A, ABI3, ABR, ABRACL, ABT1, ACACB, ACADVL, ACAP1, ACAP3, ACOT13, ACOT9, ACTA2, ACTR1A, ACTR6, ACVR2B, ACVRL1, ADA, ADAM15, ADAM28, ADAM8, ADAMTS10, ADAMTS6, ADAMTS8, ADAMTSL1, ADAP2, ADGRD1, ADGRE1, ADGRE2, ADGRG5, ADGRV1, ADIPOR1, ADIPOR2, ADNP, ADNP2, ADORA2A, ADORA2B, ADORA3, ADPRS, ADRA2C, ADRM1, AFG2A, AFG3L2, AGAP1, AGAP2, AGPAT4, AGRN, AGTRAP, AHCYL2, AIDA, AIF1, AIM2, AKAP3, AKAP6, AKIP1, AKR1A1, ALDH18A1, ALDH3B1, ALDH6A1, ALG10, ALG10B, ALOX15, ALOX5, ALOX5AP, ALPL, AMER1, AMPD2, ANAPC5, ANG, ANGEL1, ANGPT1, ANGPTL1, ANKH, ANKRD17, ANKRD28, ANKRD31, ANKRD34A, ANKRD39, ANKRD53, ANP32A, ANXA1, ANXA9, AOAH, AP1AR, AP1S3, AP4S1, APBB1IP, APOBEC3C, APOBR, APOC1, APOC2, APOL3, ARHGAP10, ARHGAP15, ARHGAP22, ARHGAP25, ARHGAP30, ARHGAP31, ARHGAP35, ARHGAP45, ARHGAP5, ARHGAP9, ARHGDIA, ARHGDIB, ARHGEF2, ARID5A, ARIH2, ARK2N, ARL1, ARL4C, ARL6, ARL8A, ARL8B, ARMC8, ARMH3, ARMS2, ARNT, ARPC1B, ARPC2, ARPC5, ARRDC2, ARRDC5, ARSB, ARVCF, ASB2, ASB8, ASCL2, ASGR2, ASPN, ASPSCR1, ASS1, ASXL1, ASXL3, ATAD3A, ATF5, ATG14, ATP10A, ATP10B, ATP10D, ATP11B, ATP13A2, ATP2B1, ATP2B2, ATP5IF1, ATP5MC1, ATP6V0A2, ATP6V1A, ATP8A1, ATP9B, ATPAF2, ATR, ATRN, ATXN2, ATXN7, ATXN7L3, ATXN7L3B, AUP1, AURKAIP1, AVPI1, AVPR1A, AXL, AZGP1, B2M, BABAM2, BACC1, BAIAP2, BATF, BATF3, BAZ2A, BBLN, BBOX1, BBS10, BBX, BCDIN3D, BCL2, BCL2A1, BCL3, BCOR, BEGAIN, BEX4, BGN, BID, BIK, BLMH, BLTP1, BMP1, BOD1L1, BRAP, BRD7, BRI3BP, BRMS1L, BRWD1, BTK, BTN2A1, BTN2A2, BTN3A1, BTN3A2, BTN3A3, BUB3, C10orf67, C12orf43, C12orf76, C1QA, C1QB, C1QC, C1QTNF1, C1QTNF7, C1S, C1orf115, C1orf122, C1orf162, C1orf174, C1orf198, C1orf216, C1orf35, C1orf50, C1orf54, C2CD2L, C2CD5, C2orf81, C3AR1, C6orf47, C6orf62, CAAP1, CACNA2D3, CADPS, CALHM2, CALHM4, CALM3, CALR3, CAMK4, CAMKMT, CAMTA2, CAP1, CAPN12, CAPN3, CAPNS2, CAPS2, CAPZA1, CAPZB, CARD10, CARD11, CARD16, CARD9, CARHSP1, CARMIL2, CARS2, CASP1, CASP10, CAVIN3, CBFA2T3, CBLL1, CC2D1B, CCDC102B, CCDC126, CCDC149, CCDC167, CCDC17, CCDC174, CCDC184, CCDC39, CCDC77, CCDC88B, CCDC88C, CCL19, CCL3, CCL4, CCL5, CCL8, CCND3, CCNG2, CCNT1, CCR1, CCR5, CCR6, CCR7, CCT3, CD101, CD14, CD1C, CD1D, CD2, CD226, CD244, CD300A, CD300C, CD300LF, CD302, CD33, CD37, CD38, CD3D, CD3E, CD3G, CD4, CD40LG, CD48, CD5, CD52, CD53, CD58, CD6, CD68, CD7, CD72, CD74, CD86, CD9, CDC14C, CDC42EP5, CDC42SE1, CDK11B, CDK13, CDK6, CDR2L, CDRT4, CEACAM21, CEBPA, CEBPE, CELF4, CEP152, CEP192, CEP20, CEP44, CEPT1, CERKL, CERS2, CFAP119, CFAP92, CFD, CFI, CFP, CGGBP1, CHCHD5, CHD6, CHD9, CHI3L1, CHIC1, CHMP1B, CHPF, CHRD, CHRNE, CHST11, CHST12, CHST13, CHST15, CHSY1, CIART, CIMAP1B, CIROZ, CISD3, CKLF, CLASP2, CLCN3, CLDN20, CLDN3, CLDN5, CLDND1, CLEC10A, CLEC12A, CLEC1A, CLEC2B, CLEC4A, CLEC4E, CLEC5A, CLEC7A, CLIC1, CLIC2, CLIC3, CLIP1, CLTB, CMBL, CMKLR1, CMPK2, CMTM3, CMTM7, CNOT1, CNOT11, CNPY3, CNRIP1, CNTROB, COASY, COL18A1, COL23A1, COL6A2, COL6A6, COL8A2, COL9A2, COLEC11, COMMD1, COMMD2, COPS3, COPZ2, COQ7, CORIN, CORO1A, CORO1C, COTL1, COX5B, COX7A2, COXFA4L3, CP, CPED1, CPLANE2, CPOX, CPSF6, CPXM2, CRACDL, CRAMP1, CREBBP, CRIP1, CRLF3, CRNKL1, CRTAM, CRTC2, CRYAB, CRYBB1, CRYBB2, CRYBG3, CSF1, CSF1R, CSF2RA, CSF2RB, CSF3R, CSK, CSNK2A1, CSNK2A3, CSNK2B, CSRP1, CST7, CSTA, CTCF, CTDNEP1, CTDSP2, CTLA4, CTNNBIP1, CTNS, CTSH, CTSS, CTSW, CXCL12, CXCL16, CXCR3, CYB5R1, CYBA, CYBB, CYBC1, CYGB, CYP2S1, CYP4F22, CYP4X1, CYP51A1, CYRIA, CYTH1, CYTH4, DAGLB, DAPP1, DAZAP2, DBI, DCAF16, DCANP1, DCBLD1, DCBLD2, DCDC2, DCP1A, DDIT4, DDX17, DDX23, DDX39A, DDX47, DEDD, DEF6, DEGS1, DENND3, DERL2, DESI1, DGCR6, DGKA, DGKG, DHFR2, DHRS7, DHRS9, DHX38, DIDO1, DIO3, DISC1, DLEC1, DLG1, DLX5, DMPK, DNAJC14, DNAJC17, DNAJC19, DNMBP, DOCK2, DOK1, DOK2, DOK3, DOK5, DPEP2, DPEP3, DPY19L2, DPYSL2, DTNBP1, DTX1, DUSP11, DUSP22, DUSP23, DUSP3, DUSP5, DXO, DYNLT3, DYNLT5, DZANK1, DZIP1L, DZIP3, EARS2, EBI3, ECM1, ECT2L, EFCC1, EFHD2, EGFL7, EHBP1L1, EID3, EIF1AX, EIF1B, EIF2B1, EIF2B4, EIF3L, EIF4A1, EIF4A2, EIF4B, EIF4E3, EIF4G1, EIF5A, ELAC1, ELAC2, ELF2, ELL3, ELMO1, ELOVL1, ELP1, ELP2, ELP5, EMC6, EMILIN1, EMILIN2, EMP3, ENG, ENO1, ENSA, EP400, EPAS1, EPDR1, EPG5, EPHX1, EPM2AIP1, EPN2, EPS8, ERAL1, ERC2, ERCC4, ERMARD, ESYT1, ETNK1, ETS2, ETV2, EVA1B, EVA1C, EVI2A, EVI2B, EXO5, EXOC3L2, EXOC3L4, EXOSC1, FAABTP, FAAH, FAAP100, FABP7, FADS3, FAM107A, FAM110D, FAM13A, FAM13C, FAM151B, FAM167B, FAM168A, FAM178B, FAM20A, FAM234B, FAM43A, FAM43B, FAM53A, FAM78A, FAM89A, FAN1, FASLG, FBXO33, FBXO34, FBXO6, FBXW8, FCAR, FCER1G, FCGR1A, FCGR2A, FCGR2B, FCGR3A, FCN2, FCN3, FDXR, FERMT3, FERRY3, FES, FEZ1, FFAR4, FGD2, FGF18, FGR, FHL3, FHOD1, FITM2, FKBPL, FKTN, FLCN, FLII, FLOT1, FLT3, FMNL1, FMO3, FNDC4, FOXF2, FOXK2, FOXO1, FRMD4A, FRMD4B, FRMD8, FSCN1, FST, FUT5, FUT7, FXR2, FXYD5, FYN, FZD8, G2E3, G6PC3, GABARAP, GAL3ST4, GALNS, GALNT18, GALNT4, GALNT6, GALNTL6, GAPT, GARIN4, GARNL3, GBA1, GBGT1, GBP1, GBP4, GBP5, GCN1, GCNT1, GFM1, GFUS, GGT5, GGTA1, GIMAP1, GIMAP2, GIMAP4, GIMAP5, GIMAP7, GIT1, GJB5, GJD3, GLCCI1, GLI1, GLIPR2, GLMP, GLRX2, GMDS, GMFG, GMIP, GMPPA, GNA11, GNA14, GNA15, GNAI2, GNB1, GNB4, GNGT2, GNPDA1, GNPTAB, GOLGA4, GOLGB1, GOLIM4, GORASP1, GPATCH2L, GPATCH3, GPBAR1, GPN2, GPN3, GPR132, GPR153, GPR171, GPR179, GPR26, GPR34, GPR65, GPR84, GPRIN1, GPS2, GPSM3, GRAP, GREB1, GRK4, GRN, GSDMA, GSDME, GSK3B, GTF2H3, GTF3A, GTF3C6, GTPBP2, GUK1, GXYLT1, GYPC, GZMB, H2AC11, H2BC18, H4C16, HACD3, HACL1, HAMP, HBA2, HCFC1, HCLS1, HCST, HDGF, HEBP2, HECTD4, HES4, HFE, HHAT, HHEX, HIC1, HIVEP3, HK3, HKDC1, HLA-A, HLA-B, HLA-C, HLA-DMA, HLA-DOA, HLA-DOB, HLA-DPA1, HLA-DPB1, HLA-DQA1, HLA-DQB1, HLA-DQB2, HLA-DRA, HLA-DRB1, HLA-E, HLA-F, HLA-G, HMGCL, HNRNPA1L2, HNRNPUL1, HOMER3, HPCAL1, HPGDS, HPS1, HPSE2, HRAS, HRK, HS1BP3, HS3ST3A1, HSP90B1, HSPA13, HSPB2, HSPB8, HTRA2, HTRA3, HVCN1, ICAM1, ICAM2, ICOSLG, ID2, IDH3G, IDNK, IER5, IER5L, IFI16, IFI27, IFI27L1, IFI27L2, IFI30, IFI35, IFI44, IFI44L, IFIT1, IFIT2, IFIT3, IFIT5, IFITM1, IFITM2, IFNG, IFNGR1, IFNLR1, IFT20, IFT25, IGF1R, IGF2BP2, IGFBP4, IGHMBP2, IGSF21, IGSF6, IGSF9B, IKZF1, IKZF4, IL10RA, IL12RB1, IL15RA, IL16, IL18RAP, IL21R, IL27RA, IL2RA, IL2RG, IL32, IL33R, IL4I1, IL4R, ILF3, ILKAP, IMPACT, INF2, INMT, INO80B, INO80C, INPP1, INPP5K, INSRR, INTU, IPO8, IQCN, IRAG2, IRAK3, IRAK4, IREB2, IRF1, IRF4, IRF5, IRF8, IRF9, IRX2, IRX3, IRX5, ISG15, ISG20, ITFG1, ITGA3, ITGAD, ITGAE, ITGAL, ITGAM, ITGAX, ITGB2, ITGB5, ITM2C, ITPKB, ITPR1, ITPR2, ITPR3, JADE1, JAK3, JAKMIP3, JAML, JCHAIN, JDP2, JKAMP, JPH4, JPT1, JRK, JTB, KANK3, KANSL2, KBTBD4, KCNAB2, KCNE5, KCNK1, KCNK6, KCNMB1, KCNN4, KCTD17, KDM2B, KDM3A, KDM5A, KDM6A, KIAA0513, KIAA1143, KIAA1328, KIAA1755, KICS2, KIF19, KIF21A, KIF21B, KIFC3, KIR3DL3, KIT, KLF16, KLF9, KLHDC2, KLHL28, KLHL30, KLHL6, KLK4, KMO, KMT2A, KMT2C, KRABD2, KRR1, KRT36, KRTCAP2, LAD1, LAG3, LAIR1, LAMTOR2, LAPTM5, LARP4, LARS2, LASP1, LAT2, LCK, LCP1, LCP2, LDLRAD2, LDLRAP1, LEMD2, LEMD3, LFNG, LGALS9, LGALS9C, LGALSL, LHFPL6, LHPP, LILRA3, LILRA5, LILRA6, LILRB1, LILRB2, LILRB3, LILRB4, LIMA1, LIMD2, LIMS2, LIN7A, LIPA, LIPH, LIX1L, LLPH, LMAN1, LMNA, LMO2, LNX1, LONRF3, LOXL3, LPCAT1, LRCH3, LRG1, LRRC28, LRRC32, LRRC45, LRRC59, LRRK1, LSG1, LSM10, LSM12, LSM2, LSP1, LST1, LTB, LTC4S, LURAP1L, LY6E, LY86, LY9, LYL1, LYN, LYPD6, LYPLA2, LYZ, LZTFL1, MAB21L3, MAD2L1BP, MAF, MAGED2, MAGI1, MAP2K3, MAP3K14, MAP4K1, MAP7D1, MAPK12, MAPK7, MAPKAP1, MAPKAPK5, MARF1, MARVELD1, MATK, MBD4, MBIP, MBTPS2, MCOLN2, MCUB, MEA1, MEAF6, MECOM, MED13L, MED21, MEGF8, MEGF9, MEIS2, MET, METTL14, METTL24, METTL3, METTL4, MFGE8, MFNG, MFSD2A, MGA, MGAT4A, MGAT5B, MICAL1, MICALL2, MICB, MICU3, MID1, MIEF1, MIEF2, MIEN1, MIF4GD, MIIP, MILR1, MIPEP, MIS18BP1, MITD1, MKNK1, MKRN2, MLEC, MLKL, MLLT11, MLPH, MLX, MLXIPL, MMGT1, MMP25, MN1, MNDA, MNMIP1, MON2, MOSMO, MPC1, MPRIP, MPV17, MRC2, MROH8, MRPL14, MRPL2, MRPL53, MRPL55, MRPL57, MRPS10, MRPS15, MRPS18A, MRPS18B, MRPS23, MS4A4A, MS4A6A, MSANTD3, MSH4, MSL2, MSR1, MSRA, MSTO1, MT1E, MT1F, MT1M, MTFP1, MTHFR, MTMR11, MTMR3, MYD88, MYEF2, MYNN, MYO18A, MYO1A, MYO1C, MYO1D, MYO1F, MYO1G, MZT2B, NAA25, NAA38, NABP1, NADK, NAGK, NCAN, NCAPD2, NCAPD3, NCBP2, NCF1, NCF2, NCF4, NCK2, NCKAP1L, NDUFB9, NDUFS5, NECAP2, NECTIN4, NEDD4L, NEK6, NELFE, NEMP1, NENF, NEU1, NEU4, NFAM1, NFATC1, NFATC3, NFIC, NFKB2, NFKBIE, NGLY1, NHERF2, NIT1, NKIRAS2, NKTR, NLRC5, NLRP1, NLRP12, NLRP3, NMD3, NME2, NME8, NNMT, NOD2, NOL3, NOL8, NOP9, NOS2, NOS3, NOVA1, NPHP4, NPL, NPLOC4, NPNT, NQO1, NR1D2, NR2C1, NR2C2, NR2E3, NR3C2, NRBP1, NRM, NRROS, NRXN3, NSUN7, NT5C, NT5DC3, NTAN1, NTN3, NTPCR, NUBPL, NUDT13, NUDT21, NUDT3, NUP205, NUP37, NUP50, NWD1, NXN, OAS2, OAZ3, OBSCN, OCIAD1, OCIAD2, OCRL, ODF4, OGT, OPLAH, OPRL1, OPTN, OR1L8, OR1N1, ORAI2, OSCAR, OSTM1, OTOA, OTUD1, OVCA2, P2RX1, P2RY6, P2RY8, P3H1, P4HB, PABIR2, PACC1, PADI2, PADI4, PALD1, PALM2AKAP2, PALS1, PAM, PAPPA2, PARVG, PATL2, PCBP1, PCGF6, PCLO, PCNX1, PCNX4, PDCD1, PDCD1LG2, PDCD2, PDCD6IP, PDCL3, PDE2A, PDGFA, PDGFB, PDGFRA, PDHA1, PDLIM1, PDLIM2, PDLIM7, PDP2, PDPR, PEAK3, PECAM1, PELI1, PEMT, PERP, PEX10, PEX12, PEX5, PFDN2, PFKM, PFN1, PHC2, PHC3, PHF23, PHKA2, PHLDB1, PHLDB2, PHLPP1, PI4K2A, PIEZO1, PIK3C3, PIK3CD, PIK3R4, PIK3R5, PILRA, PINK1, PITPNM2, PKN3, PKNOX1, PLAC8, PLAGL2, PLAU, PLB1, PLCB2, PLCH1, PLD2, PLD4, PLEK, PLEKHM1, PLEKHM2, PLEKHO1, PLEKHO2, PLK3, PLOD1, PLP2, PLPP1, PLSCR3, PLTP, PMP22, POFUT1, POLDIP2, POLR1F, POLR1H, POLR3GL, POU2AF1, POU6F1, PPARA, PPARG, PPM1A, PPM1G, PPM1L, PPP1CC, PPP1R11, PPP1R12A, PPP1R14A, PPP1R18, PPP1R3G, PPP1R7, PPP1R9A, PPP1R9B, PPP2R5D, PPP4R2, PRADC1, PRAM1, PRDM1, PRDM4, PRDX1, PREB, PREX1, PRG2, PRKAG1, PRKCB, PRKCE, PRKCQ, PROC, PROCR, PRODH, PRR14L, PRTG, PRXL2C, PSAP, PSD2, PSMA5, PSMB1, PSMB3, PSMB6, PSMB8, PSMB9, PSMC5, PSMD3, PSMD4, PSME4, PSMG4, PSTPIP1, PTAFR, PTCRA, PTGDS, PTGER4, PTGES3, PTGIR, PTGR2, PTPN18, PTPN22, PTPN6, PTPN7, PTPRCAP, PTPRO, PTRHD1, PUS7L, PUSL1, PVR, PWP1, PXDC1, PXK, PYCARD, PYCR2, PYHIN1, QRICH1, QTRT2, RAB20, RAB21, RAB24, RAB29, RAB37, RAB3B, RAB3IL1, RAB42, RAB5B, RABIF, RAC2, RAD51D, RAD52, RAD54L2, RADIL, RAF1, RALGAPA2, RALGAPB, RALGDS, RAMP3, RAP2C, RAPGEF2, RARA, RARB, RASA2, RASA3, RASA4, RASAL3, RASGRP2, RASGRP4, RASIP1, RASL10A, RASSF2, RASSF5, RBFOX2, RBL2, RBM12, RBM12B, RBM23, RBM47, RBM5, RBM6, RBP5, RBSN, RCN3, RCSD1, RDH11, RDH14, RELCH, RELL2, REST, RETREG3, RFC1, RFNG, RFT1, RGS10, RGS14, RGS18, RGS19, RHBDF2, RHBDL2, RHOB, RHOC, RHOD, RHOH, RIC1, RIN3, RING1, RIOX2, RIPK1, RIPPLY3, RMP64, RNASE1, RNASE2, RNASE6, RNASET2, RNF13, RNF135, RNF149, RNF152, RNF168, RNF5, RNMT, RNPEP, RNPEPL1, RPF2, RPGRIP1L, RPIA, RPL15, RPL17, RPL35A, RPL6, RPP21, RPP38, RPP40, RPRD1B, RPS3A, RPS6KA1, RRAGB, RRP36, RSAD2, RSBN1L, RSRC1, RSU1, RTCA, RTTN, RUBCNL, RUNX2, RUNX3, RUSC1, RWDD1, RXYLT1, RYR1, S100A11, S100A13, S100A2, S100A4, S100A6, S100A8, S100B, S100Z, S1PR4, SAA2, SACK1G, SACM1L, SACS, SAMD3, SAMSN1, SAP30, SAPCD1, SART3, SASH3, SATB1, SCAF11, SCAI, SCAMP3, SCIMP, SCLY, SCNM1, SCO2, SCRN2, SDC2, SDC3, SDF4, SECISBP2, SECISBP2L, SECTM1, SEL1L, SELENOT, SELP, SELPLG, SEMA5B, SENP2, SENP5, SERAC1, SERPINA1, SERPINA5, SERPINB6, SERPINB9, SERPINE2, SERPINF1, SERPING1, SETD2, SETD5, SETMAR, SF3B3, SFR1, SFTPC, SFXN3, SGIP1, SGK1, SH2D1A, SH2D2A, SH2D3C, SH3BGRL3, SH3BP5, SH3KBP1, SH3RF3, SHC1, SHTN1, SIGLEC1, SIGLEC10, SIGLEC14, SIGLEC7, SIGLEC9, SINHCAF, SIPA1, SIRPA, SIRPB2, SIRPD, SIRPG, SIT1, SKAP2, SKI, SLA, SLA2, SLAMF1, SLAMF6, SLAMF7, SLAMF8, SLC12A7, SLC14A2, SLC15A3, SLC1A3, SLC25A10, SLC25A11, SLC25A35, SLC25A36, SLC26A7, SLC26A9, SLC27A3, SLC29A3, SLC2A12, SLC2A5, SLC2A6, SLC30A9, SLC33A1, SLC35B2, SLC35E1, SLC35F6, SLC36A4, SLC37A2, SLC38A1, SLC38A10, SLC39A1, SLC39A4, SLC39A9, SLC45A1, SLC46A3, SLC47A1, SLC47A2, SLC49A3, SLC50A1, SLC5A3, SLC66A1, SLC68A1, SLC6A12, SLC6A6, SLC7A7, SLC9A5, SLC9A9, SLCO2A1, SLCO3A1, SLCO4A1, SLMAP, SMAD4, SMAP2, SMARCAD1, SMARCC2, SMG1, SMG5, SMIM12, SMIM29, SMIM3, SMIM7, SMPD2, SMPDL3B, SMTNL2, SNAPIN, SNF8, SNX10, SNX11, SNX17, SNX20, SNX3, SNX5, SOD3, SON, SOS2, SOX8, SP140, SPAG7, SPATA25, SPATS2L, SPI1, SPN, SPNS2, SPNS3, SPON1, SPOPL, SPPL3, SPSB1, SPTLC2, SQOR, SRGN, SSU72, ST18, STARD13, STARD5, STAT4, STAT5A, STEEP1, STK10, STK32C, STK40, STRADA, STRAP, STRBP, STRN3, STT3B, STYX, SUGP2, SUMF2, SUSD2, SVBP, SYBU, SYNC, SYNGR2, SYNJ2, SYNJ2BP, SYNPO, SYTL1, SZRD1, TACO1, TACSTD2, TAF1, TAF12, TAGLN2, TANC2, TAP1, TAP2, TAPBP, TARP, TAS2R14, TAS2R19, TAS2R31, TASL, TAX1BP3, TBC1D10C, TBC1D15, TBC1D22B, TBC1D24, TBC1D7, TBC1D8, TBCD, TBCE, TBX21, TBXA2R, TCF21, TCHH, TCHP, TCL1A, TCL1B, TEAD4, TET2, TFCP2, TGFBI, THAP3, THAP4, THAP5, THAP8, THAP9, THEMIS2, THRB, THSD4, THUMPD3, TIAM1, TIGD7, TIGIT, TIMCC, TIMM21, TIMP1, TIPE2, TIPRL, TLCD3A, TLCD4, TLNRD1, TLR1, TLR10, TLR2, TLR6, TM4SF1, TM9SF4, TMA16, TMBIM6, TMC5, TMC6, TMC8, TMED2, TMEM100, TMEM102, TMEM106A, TMEM107, TMEM11, TMEM121B, TMEM145, TMEM176A, TMEM176B, TMEM186, TMEM192, TMEM217, TMEM234, TMEM245, TMEM260, TMEM37, TMEM39A, TMEM44, TMEM50A, TMEM62, TMEM63A, TMEM63B, TMEM71, TMEM80, TMEM86A, TMEM88, TMPPE, TMPRSS2, TMSB10, TMUB2, TNF, TNFAIP1, TNFAIP2, TNFRSF13B, TNFRSF18, TNFRSF1B, TNFRSF25, TNFRSF8, TNFSF12, TNFSF12-TNFSF13, TNFSF13B, TNFSF8, TNIP1, TNIP2, TNNI1, TNNI2, TNRC6A, TOGARAM1, TOP2B, TOR1AIP1, TOR3A, TOX2, TP53BP1, TP53BP2, TP53I13, TP53I3, TPK1, TPM2, TPM3, TPSAB1, TPSB2, TRAF3IP2, TRAF5, TRAK1, TRAPPC1, TRAPPC11, TRAPPC3, TREM1, TREM2, TREML2, TRIAP1, TRIM14, TRIM16, TRIM2, TRIM26, TRIM28, TRIM47, TRIM52, TRIM56, TRMT44, TRMT5, TRMT9B, TRNAU1AP, TRPM2, TRPV2, TSEN2, TSKU, TSLIG1, TSSK1B, TSSK4, TTC14, TTC17, TTC19, TTC39A, TTC5, TTI1, TTYH3, TUBB2A, TWIST2, TWSG1, TXNDC5, TYMP, TYROBP, U2AF2, U2SURP, UAP1, UBA2, UBA5, UBA6, UBE2F, UBE2G1, UBE2H, UBE2J2, UBE2N, UBE2Q1, UBE3B, UBN2, UBP1, UBQLN2, UBTD1, UBXN2A, UCHL3, UFC1, UGT8, UNC119B, UNC13D, UNC93B1, UQCC2, URI1, USF3, USP10, USP19, USP30, USP51, USP7, UTP11, VAMP5, VAMP8, VASH1, VAT1, VAV1, VCF1, VHL, VKORC1L1, VMA21, VMO1, VPS33A, VRK3, VSIR, VSX1, VWA1, WARS1, WAS, WBP11, WDFY4, WDR6, WDR7, WDR81, WDR82, WHR1, WIPF3, WIPI1, WNT10A, WRAP73, WSB1, WWC2, XAB2, XAF1, XCL1, XCL2, XPC, XRN1, YAF2, YBX1, YLPM1, ZBP1, ZBTB26, ZBTB39, ZCCHC24, ZDHHC14, ZDHHC17, ZDHHC18, ZEB2, ZFAND2B, ZFC3H1, ZFHX3, ZFYVE26, ZIK1, ZKSCAN1, ZKSCAN2, ZKSCAN7, ZMYM3, ZMYND15, ZNF100, ZNF107, ZNF112, ZNF12, ZNF134, ZNF136, ZNF14, ZNF141, ZNF146, ZNF148, ZNF160, ZNF17, ZNF175, ZNF18, ZNF180, ZNF182, ZNF19, ZNF197, ZNF200, ZNF217, ZNF223, ZNF224, ZNF226, ZNF227, ZNF23, ZNF236, ZNF24, ZNF253, ZNF254, ZNF257, ZNF275, ZNF302, ZNF304, ZNF311, ZNF317, ZNF333, ZNF345, ZNF350, ZNF397, ZNF407, ZNF41, ZNF417, ZNF426, ZNF429, ZNF43, ZNF430, ZNF439, ZNF44, ZNF440, ZNF441, ZNF445, ZNF45, ZNF460, ZNF473, ZNF493, ZNF500, ZNF501, ZNF502, ZNF506, ZNF507, ZNF530, ZNF534, ZNF543, ZNF546, ZNF548, ZNF550, ZNF551, ZNF557, ZNF558, ZNF561, ZNF562, ZNF566, ZNF568, ZNF572, ZNF585A, ZNF585B, ZNF586, ZNF587, ZNF597, ZNF605, ZNF608, ZNF616, ZNF619, ZNF620, ZNF621, ZNF627, ZNF654, ZNF664, ZNF665, ZNF674, ZNF691, ZNF699, ZNF700, ZNF708, ZNF709, ZNF714, ZNF721, ZNF737, ZNF740, ZNF75D, ZNF76, ZNF761, ZNF763, ZNF766, ZNF776, ZNF780B, ZNF785, ZNF790, ZNF791, ZNF81, ZNF827, ZNF84, ZNF843, ZNF844, ZNF875, ZNF91, ZNRF3, ZSCAN21, ZSCAN23, ZSCAN30, ZSCAN5B, ZSWIM7, ZXDC, ZYX
